Paper: PMC9492672 (part 9 of 35)
Gene lists read by software from the paper's tables and supplementary files (Rummagene). Names were converted to human gene symbols, whatever the organism studied; row order is not kept.

Column: 41467_2022_33140_MOESM5_ESM.xlsx-322320_3_data_set_6842449_rh6lh-OPC_PG_m9
Caption: segregation, we identified pathways that are differentially weighted in each microglia subtype using gene module**2**  Supplementary Data 2
Genes (355): ABI1, ABTB2, ACAN, ADAM22, ADAMTS17, ADAMTS9, ADCY10, ADD3, ADRB1, AGPAT4, AGTPBP1, AKAP8L, ANGPTL2, ANKRD44, ANP32B, ARHGAP35, ARHGAP5, ARHGEF10L, ARHGEF11, ARHGEF2, ARHGEF7, ARID4B, ATAD3A, ATL1, ATP6V0A2, BACE1, BCAR1, BCAS1, BMF, BMPER, BRINP1, C14orf93, CADPS2, CAMSAP2, CAP1, CATSPERG, CCDC112, CCDC148, CCNY, CD46, CDK19, CDYL2, CEP43, CERS3, CFAP20, CFAP70, CHD7, CHP1, CLIC4, CLMN, CLSTN2, CMC2, COL28A1, COL8A1, COL9A1, COL9A2, COX16, CPQ, CRLS1, CTSO, CTTNBP2, CUL9, CYFIP2, CYRIB, DCT, DCX, DENND4A, DENND5A, DGCR2, DHX35, DIXDC1, DLG1, DNAAF9, DNM2, DNM3, DPYSL3, DYNLT5, E2F3, EEIG1, EFCAB11, EHD3, EIF4G3, ELF1, ELOVL7, ELP2, EML5, ENPP6, EPB41L2, EPS15, ERBB3, ERBB4, ERBIN, ERCC8, ETV6, FA2H, FAM13B, FAR1, FBXO21, FERMT1, FHL2, FITM1, FMNL2, FNIP2, FRMD4A, FRMD4B, FRMD5, FYB1, FYB2, FYN, GALNT10, GALNT2, GAS7, GK5, GNA12, GNAI1, GPC3, GRB14, GRIA2, GRK4, GSK3B, HIPK2, HMGCR, HSF2BP, HSPA12A, IFT88, IGSF11, IGSF9B, INPP4A, ITPR2, JAZF1, JCAD, KANK1, KAT2B, KAZN, KCTD8, KIAA0232, KIAA0319L, KIAA1549, KIAA1958, KIF21A, KLHL29, KLHL5, LIMA1, LIMS2, LPAR1, LRFN1, LRIG2, LRRC42, LSAMP, LSS, MACF1, MACO1, MAG, MAML2, MAMLD1, MAN2A1, MAP2K6, MAP4K4, MAP4K5, MDGA2, MEGF11, MLANA, MMP16, MMS19, MOB3B, MOCOS, MOG, MPP4, MPZL1, MTHFD1L, MTMR2, MYCL, MYO5A, MYO7B, MYRF, NAPEPLD, NBAS, NCAM1, NCKAP1, NCOR2, NDE1, NEK7, NFASC, NFIX, NGF, NID2, NOB1, NOC3L, NPAS2, NTN1, NUMA1, OAZ2, OCA2, OLA1, OPHN1, OSBP2, OSBPL1A, PABIR2, PACRG, PACS2, PADI2, PCDH7, PDCD4, PDE4B, PDE5A, PDGFC, PEAK1, PELI2, PHACTR1, PHACTR4, PHYHIPL, PKP4, PLCD1, PLCE1, PLD1, PLEKHA2, PLEKHH1, PLXNB3, PMP2, POC5, POLB, POLR2F, PPFIBP1, PPP1R16B, PPP2R2B, PRICKLE1, PRKCB, PRRX1, PSAP, PSEN1, PSPC1, PTPRE, PTPRJ, PTPRO, PYGL, QKI, RALGPS2, RAPGEF1, RASGEF1B, RBPJ, RCN2, RGL1, RIN2, RINL, RLF, RNF13, RTKN2, RYBP, RYR3, SACK1D, SAMD12, SCARB2, SDK1, SEC14L5, SEMA3D, SEMA5A, SEMA5B, SENP6, SERINC5, SGCD, SGIP1, SGK1, SH3BP4, SH3GL3, SH3RF3, SHROOM4, SHTN1, SIK3, SIL1, SIPA1L2, SIRT2, SLC10A7, SLC1A1, SLC24A2, SLC25A13, SLC2A10, SLC35D4, SLC38A10, SLC39A9, SLC45A3, SMAD2, SMARCA4, SMOC1, SMTNL2, SMURF1, SMYD3, SNX1, SNX30, SNX7, SOX10, SOX4, SOX6, SPNS2, SPPL3, SPSB1, SPTLC2, SQLE, SRCIN1, SSH2, STAU2, STIM1, STK32A, STRIP2, STRN, SUSD6, TBC1D8, TBPL1, TCF12, TCF7L2, TFEB, TGFBR1, THOC2, TLN2, TMC6, TMEM108, TMEM117, TMEM132B, TMEM163, TMEM63A, TMTC2, TMTC4, TNR, TNS1, TNS3, TPM1, TRIO, TRIT1, TSPAN5, TTC27, TTC8, TTLL11, TTLL9, TULP4, UBE2E1, UBE2Z, UBTD1, UGT8, UST, VILL, VLDLR, VPS53, VRK2, WASF1, WIPF1, WWP2, XPNPEP1, YPEL2, ZEB2, ZMYND8, ZNF23, ZNF365, ZNF37A, ZNF516, ZNF804A, ZNF827

Column: 41467_2022_33140_MOESM5_ESM.xlsx-322320_3_data_set_6842449_rh6lh-OPC_PG_m10
Caption: segregation, we identified pathways that are differentially weighted in each microglia subtype using gene module**2**  Supplementary Data 2
Genes (302): ABCD2, ACOT12, ACSS2, ACVR1C, ADAM19, ADCYAP1, ADD1, ADM, AFAP1, AGO4, AHSP, AIDA, ALDH2, ALDH3A2, AMBRA1, ANKH, ANKRD33B, AP5M1, ARHGEF28, ARPC3, ATAD5, ATOH8, BLTP3A, BMP1, BMS1, BNIP3L, BOK, C3orf18, CACNG2, CAMLG, CAPN1, CAPN3, CARMIL2, CAV2, CBLN4, CCDC102A, CCDC51, CCDC93, CCNL1, CCT7, CD22, CD2AP, CDC42EP1, CENATAC, CENPU, CEP57, CERS2, CETN3, CLEC3B, CLHC1, CLINT1, CLOCK, CLUL1, CNOT1, CNOT6, COA5, COL1A2, COPE, CREB3, CTCF, CUEDC2, CYBA, CYYR1, DCAF12, DDX52, DDX59, DECR1, DHRS3, DICER1, DISP1, DMRTB1, DNAJC18, DPM1, DRC9, DTX2, EBF2, EBP, ECM2, EDRF1, EHD4, EIF3H, ENOSF1, ETS1, F13A1, FAM193B, FAM20C, FBLN5, FBXL5, FBXO8, FGGY, FNBP4, FOXO1, FYCO1, FZD6, GABPA, GART, GDE1, GDPD1, GET4, GLIS1, GORASP2, GPC1, GPKOW, GRAMD2A, GSE1, HACD1, HAT1, HELLS, HEXB, HIVEP3, HNMT, HNRNPK, HOOK2, HPS3, HSPA4, ICA1, ID4, IDH3A, IFFO1, IGFBP6, IMMT, INTU, IRGQ, IRX5, JAKMIP2, KAT6A, KBTBD2, KCNJ12, KCNMB4, KIF26B, KIFC3, KPNA1, LCA5, LGI1, LPCAT3, LRP8, LRRC4B, LTBP4, LYPD6, LZTS2, MAMDC2, MAN2A2, MAP3K15, MAP3K20, MBNL3, MCM9, METTL17, MFAP5, MFF, MFN1, MFSD2A, MINK1, MMP17, MOB1B, MON2, MRPL38, MRTFA, MSI2, MTMR9, MXD4, NAXE, NDUFAB1, NETO2, NOL4L, NOTCH2, NPAT, NPEPPS, NR2C2, NUDT19, NUDT5, NUDT9, NWD2, OPN5, OTULIN, OXNAD1, PALB2, PCDH8, PEX14, PHLDB1, PIR, PLA2G15, PLAA, PLEKHA8, PLEKHM2, PLOD2, PLXNB1, POLD2, POLE4, POLK, POLR2G, POLR3B, PPCS, PPP1R12C, PPP2R1A, PRKAR2A, PRKCG, PRKCQ, PRPF31, PRTN3, RABL6, RAP1GAP2, RBL2, RGR, RIC1, RNF144B, RNF149, RNF2, ROMO1, RPL10A, RPP30, RPS18, RTN2, RUBCN, S100A6, SAMSN1, SEC24A, SEMA3C, SEMA6B, SGSH, SLC12A8, SLC16A2, SLC18B1, SLC25A36, SLC25A39, SLC43A3, SLC7A1, SLC7A14, SLC9A6, SMC1A, SNX2, SOAT1, SPACA6, SPATS2, SPG7, ST6GALNAC6, STAG2, STAM2, SUCLG1, SUN2, SUPT16H, SYMPK, SYPL1, TAFA4, TARBP1, TBC1D15, TEAD1, TERF2, THAP3, TIMMDC1, TIPRL, TLE5, TMEM100, TMEM144, TMEM209, TMEM213, TMEM42, TMEM97, TNRC6C, TOGARAM1, TOM1L2, TOP2B, TOR1AIP1, TRAF4, TRANK1, TSC22D4, TSG101, TSPAN15, TSPAN3, TSPO, TTC21B, TTC7B, TTL, TTYH3, UBALD1, UBE2S, UBN2, UBQLN1, UBTF, ULK2, USP28, USP46, USP6NL, UTP23, VAC14, VIRMA, VMA22, VTN, WDR41, WDR43, WDSUB1, XPO5, XRCC1, ZC3H6, ZCRB1, ZFYVE26, ZMPSTE24, ZNF143, ZNF335, ZNF605, ZNF652, ZNF814, ZSWIM7

Column: 41467_2022_33140_MOESM5_ESM.xlsx-322320_3_data_set_6842449_rh6lh-OPC_PG_m11
Caption: segregation, we identified pathways that are differentially weighted in each microglia subtype using gene module**2**  Supplementary Data 2
Genes (154): ABLIM2, ALKBH8, ANKEF1, ANKRD13B, AP3M1, ARHGAP27, ARL5A, ARMH1, ATG14, ATOSA, BAP1, BCL2L13, BEST4, BLTP2, BMPR1B, C11orf97, C14orf132, C8orf34, CAMSAP3, CASP7, CAT, CATSPERQ, CCDC12, CCDC158, CCDC170, CCDC30, CCDC57, CDHR4, CDK5RAP1, CEP126, CEP97, CERT1, CFAP299, CFAP52, CFAP58, CFAP69, CLEC11A, CNOT10, CRISPLD2, CRYBG3, CWF19L2, DARS1, DDX51, DNAAF11, DNAH11, DNAH2, DNAH6, DNAH9, DNAI3, DNAI4, DNMT3A, DRC8, DUOX1, DYNC2LI1, ECT2L, EFCAB6, EFHC2, EIF2AK3, EIF2S1, EMID1, EPRS1, EXOSC10, EYA4, FANK1, FGF7, FREM2, FRMPD2, GASK1A, GPN2, GSR, HARBI1, HBS1L, HCK, HOATZ, HOOK1, HOXD8, IARS2, IFT25, IFT46, INTS3, IRAK2, IRF4, ITGB3BP, ITGB5, KANK2, KCNB2, KREMEN2, LAS1L, LRGUK, LRP2, LRRC75A, LRRIQ1, LSM14A, MATCAP2, METTL16, METTL24, MMP24, MOSPD2, MPP3, MYB, MYOM2, NEDD9, NEK11, NMNAT3, NPHP4, NWD1, ODAD2, P4HTM, PANK2, PBXIP1, PCGF6, PCNX4, PIWIL4, PKP2, PLTP, PLXNC1, PPP1R9B, PPP2R2A, PSMG4, RECK, RNFT1, RTN4RL1, RTRAF, SAXO6, SCLY, SETDB2, SH3KBP1, SHISA9, SMARCC2, SMC4, SP2, SPAG17, SPPL2A, SPRED3, STRIP1, SZRD1, TAF3, TCAIM, TLDC2, TMEM232, TNPO3, TTLL12, UNC13C, USP45, VRK1, VTA1, WASHC5, WDR19, ZBTB46, ZDHHC21, ZNF140, ZNF501, ZNF524, ZNF529

Column: 41467_2022_33140_MOESM5_ESM.xlsx-322320_3_data_set_6842449_rh6lh-OPC_PG_m12
Caption: segregation, we identified pathways that are differentially weighted in each microglia subtype using gene module**2**  Supplementary Data 2
Genes (131): A2M, ABI3BP, ACBD4, ACSS3, AHNAK, ANGPT1, ANXA3, APCDD1, APOD, ARHGAP28, ARHGAP29, ATP1A4, BATF2, BMP5, BMP6, C7, CCDC125, CCDC68, CCN2, CCN4, CDK2, CEMIP, CFHR5, CHPF, CHST15, COL12A1, COL6A3, COLEC12, CPED1, CRABP2, CTDSP2, CX3CL1, CXCL12, DCN, DDR2, DPP4, EBF1, EDNRA, EGFLAM, EPHA3, EPHA7, FAM20A, FAT4, FGD4, FHL5, FMOD, FN1, FOXC1, FOXC2, GMDS, GREB1, GUCY1A1, GULP1, HLA-E, IGF2, IGFBP2, IGFBP7, KCNK2, KDR, LAMA2, LAMC1, LAMC3, LATS2, LEPR, LMOD1, LRRC17, LUM, MAN1C1, MAPK4, MPZL2, MYH9, MYO1B, MYOF, NID1, NOTCH3, NR2F2, OSR1, PARD3B, PCCA, PCOLCE, PDE1A, PHACTR2, PLXDC1, PNMT, PRDM6, PRG4, PRKAG2, PSTPIP2, PTPN13, RASL12, RBMS3, RBPMS, RIPK1, RND3, ROR1, RSPO2, SFRP2, SHCBP1, SLAMF7, SLC13A3, SLC13A4, SLC16A12, SLC22A2, SLC22A6, SLC22A8, SLC2A12, SLC6A1, SLC6A12, SLC6A13, SLC6A20, SLC7A11, SLCO2B1, SNTB1, STRA6, SYNPO2, TBX18, TBX3, TGFBI, TGFBR2, TGFBR3, THSD4, TMEM51, TMOD3, TNFRSF19, TRH, TTR, UACA, VCAM1, WDR86, WWTR1, YAP1

Column: 41467_2022_33140_MOESM5_ESM.xlsx-322320_3_data_set_6842449_rh6lh-OPC_PG_m13
Caption: segregation, we identified pathways that are differentially weighted in each microglia subtype using gene module**2**  Supplementary Data 2
Genes (114): ACVR2A, ADAM9, ADAMTS18, AFG3L2, ALG14, APBA2, ARAP1, BICRAL, C3, CDO1, CDS1, CEP89, CHIC1, CHLSN, CLTB, COLGALT2, CPEB4, CSGALNACT2, CTPS2, CTTN, CXCL17, DAPK3, DCLRE1C, DCP1B, DENND4C, DGLUCY, DNAJB12, DNTTIP1, EARS2, EFEMP1, EIF2B4, ELMOD3, ERCC4, FAM120B, FAXC, FBXO28, FCHO1, GBE1, GBF1, GPR180, GPSM2, HLCS, HMGXB4, HTT, HUNK, IGSF6, KDM2B, KDM3B, KIF1C, KLHL13, LARP4B, LGALS3, MRE11, MVP, MXD3, NBR1, NECTIN3, NFATC3, NOP14, NPRL3, NUP54, OS9, PARP12, PDZD8, PHLDB2, PIK3CB, PKNOX1, PKNOX2, PM20D2, POFUT3, PPM1D, RAP1A, RARS2, RBM41, RBM6, RHBDL3, RSF1, RSPH1, RTN4IP1, SCARB1, SEPSECS, SKA2, SLC25A16, SLC35F5, SLC38A6, SNAPC3, SP3, SPTB, SUZ12, TBC1D9, TBCCD1, TEX2, TMEM150C, TMEM170A, TMEM38B, TRIM54, TRIM67, TSHZ1, TSPAN4, UBE2B, UBP1, UQCC1, VPS37A, VPS39, WDR35, YTHDF3, ZBTB25, ZBTB44, ZMIZ1, ZNF254, ZNF358, ZNF484, ZNF606, ZNRF1

Column: 41467_2022_33140_MOESM5_ESM.xlsx-322320_3_data_set_6842449_rh6lh-OLI_Knn_m1
Caption: segregation, we identified pathways that are differentially weighted in each microglia subtype using gene module**2**  Supplementary Data 2
Genes (1165): AADAT, AAK1, AATF, ABCA5, ABCB7, ABCC9, ABCD3, ABHD18, ABI2, ACAD11, ACADSB, ACAP2, ACBD6, ACTR3, ACTR5, ADK, AFF1, AFG1L, AFG2A, AGFG1, AGK, AGPAT5, AGPS, AHCTF1, AHCYL2, AHI1, AKAP10, AKAP9, ALDH3A2, ALG13, ALG14, ALG5, ALG6, ALKBH3, ALKBH8, ALMS1, ALS2, ANAPC1, ANAPC10, ANAPC4, ANAPC5, ANKHD1, ANKRD10, ANKRD12, ANKRD17, ANO10, AP1AR, AP1G1, AP4E1, AP5M1, APBA1, APPBP2, APPL1, AQR, ARB2A, AREL1, ARFGEF1, ARFIP1, ARHGAP44, ARHGAP5, ARHGEF11, ARHGEF12, ARID1B, ARID2, ARIH1, ARL13B, ARL5A, ARL5B, ARL6, ARL6IP6, ARMC1, ARMC8, ARSB, ASB3, ASCC3, ASXL2, ATAD1, ATAD2B, ATE1, ATF2, ATF6, ATG10, ATG2B, ATG5, ATG7, ATM, ATP11B, ATP11C, ATP13A3, ATP2C1, ATP6V1D, ATP6V1H, ATP7A, ATP9B, ATR, ATRN, AUH, AVL9, BAZ1B, BBS2, BBS4, BBS5, BBS7, BBS9, BCKDHB, BCLAF1, BDP1, BIRC2, BIRC6, BLMH, BLTP1, BMPR1A, BMS1, BNIP2, BOD1L1, BORA, BRAF, BRCA1, BRCC3, BRD10, BRD7, BRMS1L, BRWD1, BRWD3, BTAF1, BTBD10, BTBD7, BUB1B, BZW2, C10orf143, C10orf88, C18orf54, C1orf105, C2CD3, C2CD5, C2orf69, C5orf34, CAAP1, CACUL1, CALU, CAMKMT, CAMSAP2, CAMTA1, CAND1, CAPN7, CAPRIN1, CARF, CASD1, CASK, CASP8AP2, CBLB, CBR4, CCDC102B, CCDC126, CCDC14, CCDC158, CCDC18, CCDC191, CCDC28A, CCNH, CCNL1, CCSER2, CD109, CD47, CDC27, CDC7, CDC73, CDIN1, CDK13, CDK5RAP2, CDK8, CDKAL1, CDYL, CENPC, CEP112, CEP120, CEP128, CEP135, CEP162, CEP290, CEP44, CEP70, CEP78, CEP85L, CEPT1, CERS3, CERT1, CFAP69, CGRRF1, CHCHD3, CHD1, CHIC1, CHIC2, CHM, CIMIP6, CIP2A, CIRSR, CKAP5, CLASP1, CLCN3, CLINT1, CLK4, CMC1, CMSS1, CNOT1, CNOT2, CNOT4, CNOT6L, CNOT9, CNTRL, COG2, COG3, COG5, COG6, COL5A2, COMMD1, COMMD10, COP1, COPB1, COPG2, COX16, CPD, CPEB4, CPLANE1, CPSF2, CPSF6, CRADD, CROT, CRY1, CSNK1G3, CSPP1, CSTF3, CUL1, CUL2, CUL3, CUL5, CWC27, CYB5R4, CYLD, DBT, DCAF17, DCAF5, DCAF6, DCP1B, DCTN4, DCUN1D2, DCUN1D4, DDX10, DDX39B, DDX5, DDX52, DENND1A, DENND4A, DENND5B, DERA, DESI2, DHX15, DHX35, DHX36, DHX9, DICER1, DMTF1, DMXL1, DNA2, DNAI4, DNAJC1, DNAJC13, DOP1A, DPH6, DPM1, DPP8, DPY19L4, DROSHA, DTNBP1, DYM, DYNC2H1, DYNC2LI1, DYRK1A, DZIP3, ECPAS, EDEM1, EDEM3, EEA1, EED, EFCAB11, EFCAB7, EGLN1, EHBP1, EIF2D, EIF3E, EIF3H, ELF1, ELMOD2, ELP2, ELP3, ELP4, EMC2, EMC3, EMSY, EP300, EPC2, EPG5, EPM2A, EPRS1, ERC1, ERCC4, ERCC6L2, ERCC8, ERMARD, ERO1A, ERP44, ESCO1, ESYT2, ETAA1, EWSR1, EXOC1, EXOC2, EXOC4, EXOC5, EXT2, FAF1, FAM133B, FAM135A, FAM13B, FAM161A, FAM185A, FAM227B, FAM234B, FAM76B, FAM91A1, FANCB, FANCL, FANCM, FARS2, FARSB, FBXL13, FBXL17, FBXL4, FBXO11, FBXO15, FBXO33, FBXO36, FBXO38, FBXO45, FBXO7, FBXW11, FBXW8, FCHO2, FER, FERMT2, FERRY3, FEZ2, FHIP1B, FIP1L1, FKBP15, FKTN, FLVCR1, FMN2, FNDC3A, FOCAD, FOXJ3, FPGT, FRA10AC1, FTO, FUBP1, FUBP3, G2E3, G3BP2, GABPA, GALNT1, GAPVD1, GATAD1, GDA, GDAP2, GFM1, GFM2, GIGYF2, GIN1, GLG1, GLMN, GLT8D2, GMDS, GMNN, GOLGA4, GOSR1, GPATCH2, GPD2, GPHN, GSAP, GSK3B, GSTO2, GTF2E2, GTF3C3, GTPBP10, HACE1, HACL1, HADH, HAUS6, HBP1, HBS1L, HCFC2, HDGFL3, HEATR1, HEATR5B, HEATR6, HECTD1, HELQ, HELZ, HENMT1, HERC1, HERC4, HERC5, HERPUD2, HINT3, HIPK3, HLTF, HMG20A, HMGN3, HMGXB3, HNRNPC, HNRNPD, HNRNPK, HSD17B12, HSF2, HSPA4L, HSPBAP1, HUWE1, HYCC2, IARS1, IBTK, ICE1, ICE2, IFRD1, IFT25, IFT43, IFT80, IFTAP, IGFLR1, IMMP1L, IMPA1, ING1, ING5, INIP, INTS10, INTS12, INTS13, INTS14, INTS15, INTS6L, INVS, IPMK, IPO11, IQCB1, IQUB, IREB2, ITFG1, ITSN2, IWS1, JMJD7, KANSL1, KANSL1L, KANSL3, KAT6A, KAT6B, KATNAL1, KCTD3, KDM1A, KDM1B, KDM3A, KDM5A, KHDC4, KIAA0319L, KIAA0586, KIAA0753, KIAA1328, KIF27, KLHL28, KLHL3, KMT2C, KPNA1, L2HGDH, LANCL3, LARGE1, LARP4, LARP4B, LCLAT1, LEMD3, LIN52, LIN54, LMLN, LNPK, LONP2, LRCH3, LRIG2, LRPPRC, LRRC40, LRRC69, LTN1, MACO1, MACROH2A1, MAP2K4, MAP2K5, MAP3K4, MAP3K7, MAP4K3, MAPDA, MAPK14, MAPK8, MAPK9, MAPKAP1, MBD2, MBD5, MBIP, MBLAC2, MBTPS1, MCCC2, MCM8, MCPH1, MDM4, MDN1, ME2, MED13, MED13L, MED14, MED27, METTL25, MFF, MFN1, MFSD1, MFSD8, MGA, MGAT4A, MICU2, MICU3, MIER1, MINDY3, MINDY4, MINPP1, MIPEP, MIS18BP1, MKS1, MLH1, MLH3, MLLT10, MNAT1, MRE11, MRPL39, MRPS27, MRPS6, MSANTD2, MSH2, MSH3, MTERF1, MTFR1, MTMR6, MTMR8, MTPAP, MTR, MTREX, MYCBP2, MYEF2, MYSM1, N4BP2L2, NAA15, NAA16, NAA25, NAA30, NAA35, NADK2, NAP1L1, NARS2, NBAS, NBEAL1, NCAPD3, NCBP1, NCKAP1, NCOA1, NCOA5, NDC1, NDEL1, NDUFAF2, NDUFAF5, NDUFAF7, NEK1, NEK7, NFATC3, NGLY1, NHLRC3, NIPBL, NIT2, NMBR, NME5, NME7, NMRK1, NNT, NOD2, NOL10, NOL11, NRAS, NRF1, NSMAF, NSRP1, NSUN2, NSUN6, NTPCR, NUBPL, NUMB, NUP107, NUP133, NUP153, NUP214, NUP37, NUP54, NUP58, NUP93, OFD1, OGT, OLA1, OMA1, OPA1, ORC2, ORC4, ORC5, OSBPL11, OSBPL8, OSBPL9, OTUD4, OXCT1, OXNAD1, OXSR1, PAAF1, PABPC1, PACRGL, PAN3, PAPOLA, PAPOLG, PARG, PARN, PARP11, PAXIP1, PCCA, PCF11, PCID2, PCMTD1, PCMTD2, PCNX1, PDCD10, PDCD6IP, PDHX, PDS5A, PDS5B, PDSS2, PELI1, PEX1, PEX3, PEX7, PGBD1, PGGT1B, PHC3, PHF14, PHF20L1, PHF3, PHF6, PHIP, PIGK, PIGN, PIK3C2A, PIK3C3, PIK3CA, PIK3CB, PIK3R4, PIKFYVE, PINX1, PIP4P2, PIWIL2, PKD2, PKN2, PLEKHA8, PLEKHB2, PLGRKT, PNISR, PNPT1, POC1B, POLA1, POLI, POLK, POLR2B, POLR3B, POT1, POU2F1, PPHLN1, PPIP5K2, PPM1B, PPM1K, PPM1L, PPP1R12B, PPP2R5E, PPP3R1, PPP4R1, PPP4R2, PPP4R3A, PPP4R3B, PPP6R3, PPWD1, PRDM10, PRIM2, PRKAA1, PRKAA2, PRKAR2B, PRKCE, PRMT3, PRPF3, PRPF39, PRPF40A, PRPSAP2, PRRC2C, PSMD1, PSMD12, PSMD14, PSME4, PTAR1, PTCD2, PTEN, PTPN2, PTPN4, PUM1, PUM2, PUS10, QSER1, R3HCC1L, RAB11FIP2, RAB21, RAB22A, RAB28, RAB33B, RAB3GAP1, RAB3GAP2, RABEP1, RABGAP1, RAD17, RAD18, RALGAPA1, RALGAPA2, RALGAPB, RANBP9, RARS2, RASA2, RB1, RB1CC1, RBBP6, RBL2, RBM26, RBM41, RC3H2, RCC2, RCHY1, RCL1, RCOR3, RDH14, RECQL, RELCH, RESF1, REV1, REV3L, RFWD3, RFX7, RHEB, RIBC1, RIC1, RIC8B, RICTOR, RIF1, RLF, RMND1, RMND5A, RNF111, RNF13, RNF138, RNF2, RNF20, RNGTT, RNLS, ROCK1, RORA, RPAP2, RPF2, RPGR, RPIA, RPRD1A, RPRD1B, RPS6KC1, RSBN1, RSF1, RSPRY1, RSRC1, RSU1, RTN4IP1, RTTN, RUFY3, RYK, SACM1L, SAMTOR, SANBR, SCAF11, SCAF4, SCAF8, SCAPER, SCFD1, SCFD2, SCLT1, SCO1, SDAD1, SDCCAG8, SDHAF2, SEC23IP, SEC31A, SEC31B, SECISBP2, SEL1L, SELENOF, SELENOI, SENP1, SENP2, SENP5, SENP6, SENP7, SEPSECS, SESN1, SETD2, SETDB2, SETX, SF1, SH3GLB1, SHPRH, SHQ1, SIMC1, SKIC3, SLAIN2, SLC10A7, SLC12A6, SLC25A26, SLC25A30, SLC25A31, SLC25A36, SLC25A40, SLC26A7, SLC30A7, SLC30A9, SLC35D1, SLC35F5, SLC36A4, SLC38A2, SLC38A6, SLC38A9, SLC49A4, SLC4A8, SLF2, SLK, SLMAP, SLX4IP, SMAD2, SMAD4, SMAD5, SMAP1, SMARCAD1, SMARCAL1, SMARCC1, SMC3, SMC5, SMCHD1, SMURF2, SMYD3, SNAP23, SND1, SNX13, SNX14, SNX24, SNX4, SNX7, SP3, SP4, SPACA1, SPAG16, SPAG6, SPAST, SPATA6L, SPG11, SPIN1, SPOP, SPOPL, SRBD1, SREK1, SRFBP1, SRP72, SRPK1, SRSF11, SS18, SSBP2, STAG1, STAG2, STAM2, STAT3, STAU1, STAU2, STIM2, STN1, STRN3, STT3B, STX16, STX17, STXBP5, SUCLG2, SUMF1, SUPT20H, SUPT3H, SUPV3L1, SVIP, SWT1, TAB2, TAB3, TAF1B, TAF2, TAF3, TANK, TARBP1, TASOR, TASOR2, TASP1, TATDN1, TBC1D15, TBC1D19, TBC1D23, TBC1D32, TBC1D5, TBC1D9, TBCEL, TBCK, TBK1, TBL1XR1, TCAIM, TCERG1, TDP1, TDRD3, TDRD7, TENT2, TENT4A, TERF1, TFB1M, TFG, TGDS, TGFBRAP1, THADA, THAP2, THAP6, THOC1, THOC5, THUMPD2, TIA1, TIAL1, TIMMDC1, TM2D1, TM9SF2, TMED8, TMEM106B, TMEM135, TMEM161B, TMEM168, TMEM245, TMEM260, TMEM39A, TMEM39B, TMEM62, TMEM65, TMEM67, TMEM87A, TMF1, TMTC3, TMX3, TMX4, TNKS, TNKS2, TNPO1, TNPO3, TNRC6A, TOGARAM1, TOP2B, TOR1AIP1, TP53BP2, TPK1, TPP2, TRAK2, TRAM1, TRAPPC11, TRAPPC8, TRIP11, TRIP12, TRMT13, TRMT1L, TRPM7, TRUB1, TSC22D2, TSEN15, TSEN2, TSGA10, TSHZ1, TTBK2, TTC13, TTC14, TTC17, TTC21B, TTC27, TTC28, TUBE1, TUBGCP3, TUT7, TXNDC11, TXNDC16, TXNRD1, UBA6, UBAP1, UBAP2L, UBE2D1, UBE2G1, UBE2G2, UBE2K, UBE2Q2, UBE3A, UBE3C, UBE3D, UBN2, UBP1, UBQLN1, UBR1, UBR2, UBR3, UBR4, UBXN2B, UCHL3, UCHL5, UFL1, UFM1, UGGT1, UHMK1, UHRF2, UIMC1, ULK4, UMAD1, UPRT, URB1, URI1, USO1, USP10, USP14, USP15, USP24, USP34, USP37, USP38, USP40, USP48, USP8, USP9X, USPL1, UTP20, UVRAG, VPS13C, VPS39, VPS41, VPS45, VPS52, VPS54, VPS8, VRK1, VTA1, VTI1A, VWA8, WAC, WASHC4, WASL, WDFY3, WDPCP, WDR11, WDR19, WDR26, WDR33, WDR35, WDR41, WDR43, WDR48, WDR7, WDR70, WDR91, WDSUB1, WRN, WWOX, XPO1, XPO4, XPO6, XPO7, XPOT, XPR1, XRN1, XRN2, XRRA1, YAF2, YLPM1, YME1L1, YTHDC2, YTHDF3, ZBED6, ZBTB10, ZBTB40, ZC3H6, ZC3H7A, ZC4H2, ZCCHC2, ZCCHC4, ZCCHC7, ZDHHC17, ZFAND3, ZFAND4, ZFC3H1, ZFP37, ZFR, ZHX3, ZMAT3, ZMPSTE24, ZMYM2, ZMYM4, ZMYM6, ZNF106, ZNF148, ZNF18, ZNF207, ZNF227, ZNF267, ZNF292, ZNF318, ZNF337, ZNF383, ZNF407, ZNF44, ZNF451, ZNF454, ZNF471, ZNF484, ZNF507, ZNF518A, ZNF546, ZNF549, ZNF567, ZNF568, ZNF571, ZNF583, ZNF615, ZNF644, ZNF655, ZNF681, ZNF691, ZNF782, ZNF800, ZNF829, ZNRF2, ZW10, ZXDC

Column: 41467_2022_33140_MOESM5_ESM.xlsx-322320_3_data_set_6842449_rh6lh-OLI_Knn_m2
Caption: segregation, we identified pathways that are differentially weighted in each microglia subtype using gene module**2**  Supplementary Data 2
Genes (1072): ABCA8, ABCB4, ABCC1, ABCC2, ABCG1, ABHD2, ABLIM1, ABTB2, ACER3, ACSL1, ACTG2, ACTR3B, ADAM10, ADAM12, ADAM22, ADAM23, ADAM33, ADAM9, ADAMTS17, ADAMTSL3, ADD1, ADD3, ADGRA3, ADGRB3, ADGRG1, ADGRL3, ADORA1, AFF4, AGMO, AGO3, AGO4, AGPAT4, AGTPBP1, AIDA, AIG1, AKAP13, AKAP6, AKAP7, AKT3, ALCAM, ALDH3B1, ANK2, ANK3, ANKH, ANKIB1, ANKRD28, ANKRD44, ANKS1A, ANLN, AOPEP, AP3B1, APBB2, APC, APLF, APP, APPL2, AQP11, ARAP2, ARFGEF3, ARHGAP11A, ARHGAP15, ARHGAP21, ARHGAP23, ARHGAP24, ARHGAP28, ARHGAP32, ARHGAP35, ARHGEF1, ARHGEF2, ARHGEF3, ARHGEF7, ARID1A, ARID4B, ARID5B, ARMH4, ASAP1, ASB5, ASCC1, ASXL3, ATF7IP, ATG4C, ATL1, ATOSA, ATP10B, ATP13A4, ATP6V0A1, ATP8A1, ATPAF1, ATRX, AUTS2, BAALC, BABAM2, BACE1, BACH2, BAZ2B, BBX, BCAR1, BCAS1, BCAS3, BCHE, BCL2, BCL9, BCORL1, BCR, BEND6, BEND7, BIN2, BMERB1, BMP1, BMP7, BMPR2, BNIP3L, BOC, BPNT2, BRI3BP, BRSK1, BST1, BTBD16, BTBD9, BTRC, C10orf90, C19orf18, C1GALT1, C22orf23, C9orf85, CABCOCO1, CACNA2D1, CADM2, CADPS2, CAMK2D, CAMK2G, CAND2, CAPN2, CAPZB, CARNMT1, CATSPERE, CAVIN4, CBFB, CBLN2, CBX2, CCDC15, CCDC175, CCDC88A, CCNY, CCP110, CCSAP, CCT6B, CD22, CD302, CD82, CD83, CDC42BPA, CDC42SE2, CDH19, CDH2, CDH20, CDH7, CDH8, CDK17, CDK18, CDK6, CDKN2A, CECR2, CEP170, CEP192, CEP350, CEP83, CEP85, CERCAM, CFAP20, CFAP20DC, CFAP70, CFAP99, CHADL, CHD6, CHD7, CHKA, CHRNA1, CHST11, CIB3, CILK1, CLASP2, CLCC1, CLGN, CLIC4, CLMN, CNDP1, CNKSR2, CNKSR3, CNTN1, CNTN2, COL28A1, COL4A2, COL9A2, COL9A3, COLGALT2, COPA, CORO1C, CORO2B, CPEB2, CPEB3, CPM, CPS1, CRACD, CREB5, CRIM1, CRLS1, CRPPA, CRTC3, CRYL1, CSGALNACT1, CSGALNACT2, CSMD1, CSMD3, CSRP1, CTNNA3, CTNNBIP1, CTNND2, CTTNBP2, CUEDC1, CYGB, CYRIB, DAAM2, DAB2, DAPK2, DBF4, DCBLD2, DCC, DCDC2C, DCUN1D3, DDHD1, DDHD2, DDI2, DDR1, DEMA1, DENND11, DENND2A, DENND2C, DENND5A, DENND6A, DEPDC7, DEPTOR, DGKB, DGKI, DGUOK, DHX37, DHX58, DIPK1A, DIPK1C, DIS3L2, DISC1, DLC1, DLG1, DLG2, DLL1, DNAAF9, DNAJC6, DNER, DNM2, DNM3, DNMT3A, DOCK1, DOCK10, DOCK3, DOCK4, DOCK5, DOCK9, DPP6, DPT, DPY19L1, DPY19L2, DPY19L3, DSG2, DSG4, DST, DTHD1, DTWD2, DTX1, DUSP10, DUSP15, DUSP16, DYNC1I2, DYSF, DZIP1, EBF4, EDA, EDIL3, EEFSEC, EEIG1, EEPD1, EFCAB5, EFEMP1, EGFR, EHHADH, EIF4G3, ELAPOR2, ELL2, ELMO1, EML1, EML5, ENAH, ENOX1, ENPP2, ENPP4, EP400, EPB41L1, EPB41L2, EPB41L3, EPB41L4A, EPS15, EPS8, ERBB4, ERBIN, ERC2, ERCC6, ETNPPL, ETV5, ETV6, EVI5, EXOC6B, EXT1, EYA1, EYA2, EYA3, EYA4, EZH2, FAM107B, FAM117B, FAM120B, FAM124A, FAM13A, FAM13C, FAM149A, FAM168A, FAM171A1, FAM193B, FAM222A, FAXC, FBN1, FBXL7, FBXO21, FCHSD2, FECH, FEZ1, FGF12, FGFR3, FGGY, FHIT, FIG4, FIGN, FLT3, FMNL2, FMO3, FNBP1, FNIP1, FOLH1, FOXN2, FOXN3, FOXO3, FOXO6, FRMD4B, FRMD5, FRMD6, FRRS1, FRY, FRYL, FSD1L, FSTL1, FUT8, FYN, GAB1, GAB2, GALC, GALNT18, GALNT3, GAREM1, GARNL3, GAS7, GBE1, GCFC2, GCLC, GDPD1, GFOD1, GLB1, GLCE, GNA12, GNAI1, GNAO1, GNAQ, GNG2, GOLIM4, GPATCH8, GRAMD2B, GRB10, GRB14, GREB1L, GRIA2, GRID2, GRIK2, GRIK4, GRIN2B, GRM3, H2BC18, HACD1, HCN2, HDAC9, HEATR5A, HECTD2, HECW2, HEG1, HEPACAM, HFM1, HHAT, HHIP, HIBADH, HID1, HIP1R, HIPK2, HIVEP1, HIVEP3, HNF1B, HOMER2, HPN, HSD11B1, HSD17B11, HSPG2, HYCC1, IFT88, IGF1R, IGSF11, IKZF2, IL1RAP, IL1RAPL1, IL20RA, ILRUN, INF2, INPP5F, INTS6, INTS7, INTU, IQCJ-SCHIP1, ITCH, ITPKB, ITPR1, ITPR2, ITPRID2, JAK2, JAKMIP2, JARID2, JAZF1, JMJD1C, JPT2, KAT2B, KAZN, KCNIP3, KCNK10, KCNN3, KCNT2, KCTD2, KCTD8, KDM4C, KEL, KIAA1958, KIF13A, KIF13B, KIF16B, KIF19, KIF2A, KIF5C, KIF6, KIRREL3, KLF7, KLF8, KLHL13, KLHL2, KLHL21, KLHL24, KLHL32, KLHL4, KPNA4, KRT25, KYAT3, L3MBTL1, LANCL1, LAP3, LATS2, LCA5, LDB3, LDLRAD3, LHFPL2, LIFR, LIMCH1, LIPE, LLGL1, LMAN2L, LMNB1, LNPEP, LPAR1, LPCAT1, LPGAT1, LRBA, LRP11, LRP12, LRP1B, LRP4, LRP6, LRRC1, LRRC8C, LRRC8D, LRRFIP1, LRRTM4, LSAMP, LSMEM2, LSP1, LTBP4, MACF1, MACROH2A2, MAL, MAML2, MAML3, MAN1A2, MAN2A1, MAP2K6, MAP3K1, MAP3K13, MAP4K4, MAP4K5, MAP7, MARK1, MAST2, MAST4, MB21D2, MBD6, MBNL1, MBNL2, MCAM, MCM9, MCU, MCUB, MDGA2, MED23, MEGF9, MEIS2, MET, METAP1, MGAT5, MICALL1, MID1, MINDY2, MITF, MLLT3, MMEL1, MOB3B, MOBP, MON2, MOSPD2, MPDZ, MPP2, MRTFA, MSANTD3-TMEFF1, MSRB2, MSRB3, MTCL2, MTHFD1L, MTMR10, MTMR2, MTMR3, MTMR7, MTURN, MUSK, MXI1, MYBPHL, MYH9, MYO10, MYO1D, MYO1E, MYO5A, MYO6, NAALADL2, NALCN, NAP1L4, NASP, NAV2, NBEA, NCAM1, NCAM2, NCKAP5, NCOA2, NCOA6, NCOA7, NCOR2, NDRG2, NDST1, NEDD4, NEDD4L, NEK4, NELL1, NEO1, NF1, NFASC, NFAT5, NFIA, NFIB, NFKB1, NFKBID, NID2, NKAIN2, NKD1, NKTR, NLGN1, NLK, NMNAT2, NMRAL1, NOAZFP, NOC3L, NOL4, NOL4L, NOVA1, NPAS2, NPAS3, NPHS1, NR3C1, NR3C2, NRXN1, NRXN3, NSMCE2, NT5DC3, NTAQ1, NTM, NTN4, NUDT3, NUDT5, NXPE3, OLFM2, OPALIN, OSBP2, OSBPL1A, OSBPL5, OSBPL6, OTUD7B, P2RY1, PAFAH2, PAG1, PAIP2B, PAK3, PAK5, PANX1, PARD3, PCDH10, PCDH15, PCDH17, PCDH7, PCDH9, PCDHAC2, PCGF5, PCNX2, PCSK5, PCYT1B, PDCD4, PDE10A, PDE1C, PDE4B, PDE4D, PDE4DIP, PDGFC, PDGFRL, PDK1, PDLIM3, PDLIM5, PDZD8, PEX5L, PFKFB3, PGAP1, PHACTR1, PHACTR3, PHC2, PHF20, PHF21A, PHKA1, PHKB, PHLDB1, PHLDB2, PHLPP1, PHLPP2, PHYHIPL, PIAS2, PICALM, PID1, PIEZO1, PIK3C2B, PIP4K2A, PIR, PKP4, PLCB4, PLCH2, PLCL1, PLD1, PLEKHA2, PLPP1, PLS3, PMFBP1, POLRMT, POMK, PPFIBP1, PPM1E, PPP1R12A, PPP1R16B, PPP1R21, PPP1R9A, PPP2R2A, PPP2R2B, PPP2R2C, PPP2R5A, PPP3CA, PPP3CC, PRAG1, PRCP, PREX1, PRICKLE1, PRICKLE2, PRIMA1, PRKACB, PRKCA, PRKCQ, PRKD1, PRKN, PRMT8, PROX1, PRR5L, PRRX1, PSD3, PSEN1, PSPC1, PSRC1, PTBP2, PTK2, PTPDC1, PTPN1, PTPN13, PTPN9, PTPRA, PTPRD, PTPRJ, PTPRK, PURG, PXK, PYGO1, QKI, QTMAN, RAD51B, RALYL, RANBP17, RAP1A, RAP1GAP, RAP1GDS1, RAPGEF2, RAPGEF3, RAPGEF5, RASAL1, RASGRF2, RASSF2, RBFOX1, RBPJ, RCAN2, RCBTB2, RDX, RECQL5, REPS1, REPS2, RERE, RETREG1, RFC1, RFC3, RFTN2, RGL1, RGS12, RGS3, RHBDD1, RHBDL2, RHOT1, RIMS1, RIN2, RINL, RIPK1, RMDN2, RNF125, RNF130, RNF141, RNF150, RNF157, RNF220, RNF38, ROBO1, ROCK2, RPA1, RPS6KA2, RTN1, RTN4, RTRAF, RYBP, RYR3, SAMD12, SAMD13, SAMD4B, SAMD8, SAXO2, SBF2, SCARB2, SCMH1, SCNN1G, SDK2, SEC14L5, SECISBP2L, SEL1L2, SEL1L3, SEMA3B, SEMA3E, SEMA4D, SEMA5A, SEMA6D, SERAC1, SERINC5, SESTD1, SETBP1, SETD5, SFXN1, SGCE, SGIP1, SGK1, SGK2, SGK3, SH3BGRL2, SH3BP5, SH3D19, SH3GL3, SH3RF1, SH3RF3, SH3TC2, SHANK3, SHC4, SHLD1, SHROOM3, SHROOM4, SHTN1, SIK3, SIL1, SIPA1L1, SIPA1L2, SIRT2, SIRT5, SKA3, SLAIN1, SLC13A3, SLC16A14, SLC16A7, SLC1A3, SLC22A15, SLC22A23, SLC23A2, SLC24A2, SLC25A13, SLC25A24, SLC26A5, SLC35D4, SLC35E3, SLC39A11, SLC41A2, SLC44A1, SLC44A5, SLC4A5, SLC5A11, SLC66A1, SLC6A6, SLC8A1, SLC8A3, SLC9A8, SLC9A9, SLCO1A2, SLCO3A1, SLF1, SLIT3, SMAP2, SMARCA2, SMCO1, SMG7, SMIM7, SMOC1, SMURF1, SNCA, SNED1, SNX1, SNX30, SORBS2, SOS1, SP110, SPACDR, SPAG9, SPATA7, SPATS2L, SPIDR, SPNS2, SPOCK3, SPPL3, SPRED1, SPRED2, SPSB1, SPTAN1, SPTBN1, SPTLC2, SRCIN1, SRGAP1, SRGAP3, SRP54, SRPK2, SRPRB, SSBP3, SSH2, ST18, ST3GAL5, ST3GAL6, ST6GALNAC3, STAM, STARD13, STARD9, STIM1, STK39, STOX2, STRN, STX12, STXBP3, STXBP4, STXBP6, SUCO, SULF2, SULT1B1, SUSD6, SYNE1, SYNE3, SYNJ2, SYT14, SYT9, TAF5L, TANC1, TANC2, TAOK3, TAS2R1, TBC1D10B, TCF12, TCF4, TET1, TET2, TEX2, TFRC, TGFA, TGFBR3, THOC2, TIAM1, TIPARP, TJAP1, TJP1, TLE1, TLE4, TLK1, TLL2, TMCC1, TMCC3, TMEFF2, TMEM117, TMEM132B, TMEM144, TMEM170B, TMEM178B, TMEM184B, TMEM26, TMEM38B, TMEM63A, TMEM87B, TMOD2, TMTC2, TNIK, TOPBP1, TRAF2, TRAIP, TRAPPC9, TRHDE, TRIM2, TRIM33, TRIM36, TRIM67, TRIO, TRIQK, TRPC1, TRPM6, TRPV6, TSPAN15, TSPAN5, TTC39C, TTC7B, TTC8, TTLL11, TTLL5, TTLL7, TTLL9, TULP4, TVP23C, UACA, UBAC2, UBE2D2, UBE2E2, UBE2E3, UBE2Z, UBL3, UBR5, UGP2, UGT3A2, UGT8, ULK2, USP25, USP31, USP47, USP54, USP6NL, UST, VLDLR, VMP1, VRK2, VSTM4, WASHC5, WDFY2, WDR17, WDR20, WDR59, WIPF1, WNK1, XKR9, XRCC4, YEATS2, YPEL2, YTHDC1, ZBTB20, ZBTB25, ZBTB44, ZC3H12C, ZDHHC2, ZDHHC20, ZEB2, ZFHX4, ZFPM2, ZFYVE16, ZFYVE19, ZFYVE28, ZMAT1, ZMIZ1, ZMYM1, ZNF236, ZNF3, ZNF326, ZNF37A, ZNF423, ZNF438, ZNF462, ZNF516, ZNF532, ZNF536, ZNF563, ZNF565, ZNF608, ZNF775, ZNF804A, ZNF827, ZNRF1, ZSWIM6
